Paper: PMC11753899
Gene lists read by software from the paper's tables and supplementary files (Rummagene). Names were converted to human gene symbols, whatever the organism studied; row order is not kept.

Column: CTM2-15-e70191-s001.docx-0-Gene_Symbol
Genes (44): NCK1, ASPM, ADAM10, LAMC2, SLC5A3, MYOF, RPE, GPRC5A, LAMA3, IQGAP1, KIF14, ADAM9, LIPH, TES, CTTNBP2NL, SLC39A10, ANLN, PERP, PTPN12, EPS8, EFNB2, MET, SAMD9, CDCP1, INPP4B, ITGA2, MYO1E, SERPINB5, ASAP2, ARHGAP42, B3GNT5, LDHA, SGMS2, ECT2, IL1RAP, TMOD3, PRKCI, PRRG1, B4GALT5, LMO7, ITGB6, FGD6, YAP1, REEP3
